Paper: PMC5572172
Gene lists read by software from the paper's tables and supplementary files (Rummagene). Names were converted to human gene symbols, whatever the organism studied; row order is not kept.

Column: bjc2017215a.nxml--Gene
Caption: frequently mutated genes were: TP53 (18 patients), KRAS (12 patients), and EGFR (2 patients; **Table 2**)  Mutations identified in circulating cell-free DNA by use of next-generation sequencing (N=24)TP53KRASSMAD4STK11METEGFRERBB4PIK3CA
Genes (8): EGFR ERBB4 KRAS MET PIK3CA SMAD4 STK11 TP53
